Paper: PMC6510457 (part 3 of 3)
Gene lists read by software from the paper's tables and supplementary files (Rummagene). Names were converted to human gene symbols, whatever the organism studied; row order is not kept.

Column: pcbi.1006951.s003.xlsx-S2_Table-Unnamed_131
Genes (22): ABLIM1, ECHDC1, SNX10, PTBP3, ACKR1, TAP1, KYNU, PGK1, STX16, AADAC, CH25H, ORC4, DMC1, PSMB8, MS4A4A, IL18RAP, HCK, CD63, AK4, SNCA, TUBA1A, ISG20

Column: pcbi.1006951.s003.xlsx-S2_Table-Unnamed_132
Genes (22): MISP, GZMB, OPTN, FCGR2B, RPA1, SLC1A3, HLA-A, BATF2, FYB1, TDRKH, CCL8, NCOA3, PSMC3, HAGH, PBK, CST3, ESYT2, SNCA, EGR2, RNF144B, ZNF394, MT1E

Column: pcbi.1006951.s003.xlsx-S2_Table-Unnamed_133
Genes (21): BGN, TGFBR2, CHPT1, IFI44L, CDC7, TASL, FURIN, SCG5, HLA-A, TBK1, IBSP, SRSF5, A2M, CXCL5, TMSB4X, AGO4, TDP1, EPSTI1, SNCG, FBN1, GET3

Column: pcbi.1006951.s003.xlsx-S2_Table-Unnamed_134
Genes (21): DDIT4L, GAPDH, PCNX1, HPX, SERPINA3, SNX22, CORO1C, POLR1D, CD52, PHLDA1, PI4KA, TRIM14, CCL7, MTHFD2, RGS16, IKBKE, COA1, ENO2, PPARGC1B, MOB3B, RHBDF2

Column: pcbi.1006951.s003.xlsx-S2_Table-Unnamed_135
Genes (21): COL4A4, TG, CCN4, GPC4, CD14, SPON2, FOLR2, SNUPN, CD38, LIF, FBLN5, GPR35, SLFN12, RGS2, ADGRE3, C9orf78, FNBP4, LRRC47, PPP4R1, SRP14, CD40

Column: pcbi.1006951.s003.xlsx-S2_Table-Unnamed_136
Genes (21): SURF4, SPPL2A, LIMS3, RPL17, S100A11, CD46, AK4, CTSD, RNF144B, PDHB, NOTCH2, APOL3, STAT1, TBC1D9, APBB3, TNFRSF4, PRND, TUBA3D, ERAP2, LIF, CD180

Column: pcbi.1006951.s003.xlsx-S2_Table-Unnamed_137
Genes (20): IFNB1, IRF7, TBX1, H1-0, IDH2, FOXO3, CHPT1, KPNA5, SYNCRIP, IL1RN, PRSS22, LYL1, CREB3L2, ITGB8, FPR2, HBEGF, DSG3, FCGR3B, LILRB4, GAB3

Column: pcbi.1006951.s003.xlsx-S2_Table-Unnamed_138
Genes (20): SERPINA3, ADA2, HADHB, GCLM, CD84, SYT11, CXCL13, RPS19, E2F7, CEP350, ATF3, MT1H, HMGB2, TBXA2R, GREM1, HLA-G, YWHAH, CCL5, NADK, CLIC3

Column: pcbi.1006951.s003.xlsx-S2_Table-Unnamed_139
Genes (20): MMP13, ADTRP, TGFBI, IDS, SLFN12, DAPK2, DHRS3, ITPR3, MMP14, HAS2, PRMT2, PSMB9, NEMP1, BCAT1, CSE1L, ZMIZ2, PARP10, SORT1, DLL1, SLAMF9

Column: pcbi.1006951.s003.xlsx-S2_Table-Unnamed_140
Genes (21): ACIN1, TLE6, EVA1C, FAM89A, NFS1, TIMP2, FOSL1, UBD, ZNF683, PLSCR1, PSMB8, LYZ, UBA7, GDF15, IL6, NUMB, KPNA6, ZFYVE28, MAP1LC3C, ZSWIM4, FUCA1

Column: pcbi.1006951.s003.xlsx-S2_Table-Unnamed_141
Genes (20): SEC31B, FXYD4, IRAK2, CXCL10, PLXDC2, DPP4, DUSP10, AKR1C3, HLA-F, FLNA, TMEM132A, IL36G, ADAR, MSR1, CASP4, ITGB5, PTGS2, TLR1, COL7A1, TNFSF14

Column: pcbi.1006951.s003.xlsx-S2_Table-Unnamed_142
Genes (21): SRSF10, PGK1, COTL1, SAA1, LAT, GPBAR1, VCAM1, FJX1, GLOD5, MBD4, TMEM151B, ME1, CYTH3, BATF3, HPSE, RPS4X, ADAM9, STX16, NDUFS3, YBX3, KLK1

Column: pcbi.1006951.s003.xlsx-S2_Table-Unnamed_143
Genes (21): PLA2G15, SLC26A4, BMP6, OCSTAMP, RTN3, AHR, SOD2, FIBIN, FLT3LG, ZC3HAV1, TMEM71, CST3, ADAMTS12, GZMB, TRA2A, PRDX4, RAB11FIP1, ACVR1B, CXCL6, TMEM176B, HIF1A

Column: pcbi.1006951.s003.xlsx-S2_Table-Unnamed_144
Genes (20): ORM2, TMEM198, AK1, COMMD5, NMRK1, LILRB5, MTF1, FCER1G, PIP4K2A, CXCL9, GCNT3, ADAM15, SPATS2L, PIM2, PRF1, CREB1, BGN, DIO2, BCL2, F5

Column: pcbi.1006951.s003.xlsx-S2_Table-Unnamed_145
Genes (20): SQOR, LAMA1, YARS1, JCHAIN, AIF1, SRSF5, CD48, PLEKHO2, CCL7, RAB11A, MVP, S100A12, TNFRSF9, PON2, HIGD1A, HCFC1R1, OXR1, TNFSF13B, IFI44L, FYN

Column: pcbi.1006951.s003.xlsx-S2_Table-Unnamed_146
Genes (20): PARP2, GNG11, PDP1, STOM, EPG5, TPCN1, CA13, TSPAN33, CATSPER2, ATM, DTX2, IFI44, ITM2B, ILK, CSMD1, IL6, C4A, SRRM1, CPM, PYHIN1

Column: pcbi.1006951.s003.xlsx-S2_Table-Unnamed_147
Genes (18): ZNFX1, NFIL3, GPC4, IL12RB2, KLK1, RASGRP1, PANX1, DNASE1L3, RNF144B, ARL6IP1, MAN2A2, SELENON, HOPX, F8, TOR1AIP2, HNF4A, NUP210, BEX3

Column: pcbi.1006951.s003.xlsx-S2_Table-Unnamed_148
Genes (18): MS4A4A, PI4KA, KLRB1, RNF135, ABCE1, TMEM132A, RHOB, LAIR2, TTC39B, CXCL5, IFIT1B, TRIM29, FKBP5, C3AR1, H2AC20, CTSD, ZNF786, ESYT1

Column: pcbi.1006951.s003.xlsx-S2_Table-Unnamed_149
Genes (19): ANXA5, CAPZA2, GZMB, ADGRE3, DSG3, CDKN1A, GJB2, MSR1, TTBK2, HSPB3, ZNF652, AQP3, LTB, CSTB, CELF2, FBLN5, PTGES2, SNRNP70, DHX58

Column: pcbi.1006951.s003.xlsx-S2_Table-Unnamed_150
Genes (19): SERPINA3, DENND10, DHRS9, PSAP, MMP13, HHEX, MAS1, GRINA, ADGRE2, TMEM171, OSGEP, APOL3, TYROBP, PLEKHF1, RPL7L1, CD82, EVI2A, SLAMF1, COXFA4L3

Column: pcbi.1006951.s003.xlsx-S2_Table-Unnamed_151
Genes (18): STARD7, SMC4, TGFBR2, MOV10, HSPD1, ADGRE3, CHM, CENPF, USP2, ICAM1, SCT, PDHB, SPHK1, ST8SIA4, CLEC4E, DSE, RGCC, AKT1

Column: pcbi.1006951.s003.xlsx-S2_Table-Unnamed_152
Genes (19): SCPEP1, LIN7A, CD40, NAIP, CCL5, KPNA5, BNIP1, WFDC1, RGS16, VASH1, TIMM44, CD274, RIPK2, ARRB2, SFXN4, SORT1, TMEM123, LPAR2, CXCL10

Column: pcbi.1006951.s003.xlsx-S2_Table-Unnamed_153
Genes (19): MMD, ZC3HAV1, CHP1, FOSL1, CXCL13, BID, RPS19, RTL3, NUMB, TENT4A, SLC16A3, IQGAP2, THBD, RUBCNL, HERPUD1, CASK, VENTX, HNRNPUL1, KIF22

Column: pcbi.1006951.s003.xlsx-S2_Table-Unnamed_154
Genes (19): NPTN, ANXA4, RAB7B, STX1A, FKBP11, ADAMTS4, INTS7, TNFAIP6, WIZ, ACKR1, OSBPL1A, KIF1B, ITGB5, VEGFA, ITPR3, GLB1, GNA15, REPS1, KLRK1

Column: pcbi.1006951.s003.xlsx-S2_Table-Unnamed_155
Genes (18): HLA-DPA1, PTPRF, CFB, WNK2, ALDH1A3, ACIN1, CMTM7, RAI2, KCNJ2, CST7, SLFN12, CYBB, EMG1, SRGN, TMOD1, ADAM9, CAPN1, STN1

Column: pcbi.1006951.s003.xlsx-S2_Table-Unnamed_156
Genes (18): PGGHG, AKR1C3, ELOVL6, ZMIZ2, WNT6, CXCL11, SHKBP1, S100P, FLOT1, PSMB8, SLC26A4, SMARCC2, AMPD3, KANK1, CAVIN2, DCK, PHYH, C1QTNF1

Column: pcbi.1006951.s003.xlsx-S2_Table-Unnamed_157
Genes (18): ZFP36L2, MEF2D, HSD11B1, SRSF10, PNKD, LGALS9C, SDC2, SLC9A9, PDCD7, SGK1, CCL8, PXK, IL1RN, PRDX4, CCR1, SCN7A, PLTP, TPD52

Column: pcbi.1006951.s003.xlsx-S2_Table-Unnamed_158
Genes (17): RFPL3, SAA1, IFNGR1, MT1X, KIFBP, PPP2R2B, TMEM236, SYAP1, ZNF20, HSPA1A, CAPNS1, MSR1, PARP14, MTF1, F5, TRA2A, ABHD5

Column: pcbi.1006951.s003.xlsx-S2_Table-Unnamed_159
Genes (18): LCT, SECTM1, STOM, GALNT10, CFD, BCAT1, SCO2, ZNF703, SELL, SLC26A4, H2AC6, DAXX, CCT4, CD82, RRM1, SMOX, ASAP3, CCR6

Column: pcbi.1006951.s003.xlsx-S2_Table-Unnamed_160
Genes (17): SLC39A2, FMNL3, AK1, RPL30, ITGB7, LIMK2, CXCL8, IL1B, GDE1, CEMIP, CYP27B1, CTDSP1, RPL14, IL13RA1, TTC39B, SYNPO2, RAB11A

Column: pcbi.1006951.s003.xlsx-S2_Table-Unnamed_161
Genes (17): LBH, PPT1, BSG, CD48, BIRC3, HAS2, RPL7, TUBB2A, MTHFD2, TLR3, ACTC1, MYO18A, UBD, H2AC20, TUBB3, RNF11, GPC1

Column: pcbi.1006951.s003.xlsx-S2_Table-Unnamed_162
Genes (16): GJB2, CILP, SLIT1, CASP4, TNNT2, CCL3L1, SERF2, MAPK3, ABLIM3, MYO1F, RABGAP1L, IFNG, SOD2, RASD1, MAP1LC3A, PSMB9

Column: pcbi.1006951.s003.xlsx-S2_Table-Unnamed_163
Genes (16): CALCOCO2, ITM2B, IFNG, IMMT, EAF1, RAPGEF1, TAPBPL, TGFBI, CYBC1, CXCL8, METRNL, ZMYND15, PARP2, IGFBP3, RHBDL2, VAMP2

Column: pcbi.1006951.s003.xlsx-S2_Table-Unnamed_164
Genes (16): POTEE, SLC2A6, VASP, SETD7, BCL2L15, SLC25A24, EEF1B2, CCL13, LAP3, IL1RN, SLFN12, ZSWIM5, POMZP3, TM4SF1, TRAM1, NUP210

Column: pcbi.1006951.s003.xlsx-S2_Table-Unnamed_165
Genes (16): PYCARD, BCAT1, CCRL2, F8, C1QTNF1, GYPC, STAT5A, PRKCD, ABCE1, SLAMF1, STXBP2, SPECC1L, KARS1, ORM2, CD36, THBS1

Column: pcbi.1006951.s003.xlsx-S2_Table-Unnamed_166
Genes (15): CADPS2, CD40, C3AR1, DMTN, OSM, SELENOP, PTX3, NR1D1, RPL10, ADRM1, TRIM47, PCNP, CELF2, ADAR, CLEC4E

Column: pcbi.1006951.s003.xlsx-S2_Table-Unnamed_167
Genes (14): CALCA, C1QC, TREML4, CDK13, PIP5K1C, XCL1, PRKAR1A, NFKBIA, LAMA3, PRKCH, CAPN2, IL18, ANXA5, CASP4

Column: pcbi.1006951.s003.xlsx-S2_Table-Unnamed_168
Genes (14): DFFB, SLC2A6, LTBP4, ATP10A, CCR4, SSH1, ZHX3, C1S, CELF5, PSAP, SLC4A4, CD37, RAB11A, CCL5

Column: pcbi.1006951.s003.xlsx-S2_Table-Unnamed_169
Genes (15): CDC42BPA, LAD1, LGI3, PCLAF, CXCL9, DNAJB9, OSGEP, SETDB2, PAIP2, ICAM1, LPL, TBP, AREL1, SLCO3A1, SLAMF1

Column: pcbi.1006951.s003.xlsx-S2_Table-Unnamed_170
Genes (13): PDE4B, TUT7, GNA15, PFKP, SRD5A3, LASP1, THEMIS2, PSMF1, ARF3, ZNF24, ADAMTS4, DCP2, KCNJ4

Column: pcbi.1006951.s003.xlsx-S2_Table-Unnamed_171
Genes (15): IL24, APOC1, IL6, SESN3, TIMM17A, XPO6, MSR1, FAM177A1, TSPAN8, ADCY3, ZBTB16, S1PR2, LIN7A, STAT4, IL33R

Column: pcbi.1006951.s003.xlsx-S2_Table-Unnamed_172
Genes (15): SERPINA3, ACKR3, REEP5, VAMP7, ZFAND5, TIMM44, GPR84, IRF8, SPINK1, CHP1, MFSD1, CCL5, CSF2RA, CORIN, SMOX

Column: pcbi.1006951.s003.xlsx-S2_Table-Unnamed_173
Genes (15): DDIAS, ZYX, FBXO7, UPP1, IL1B, KIF22, CLDN2, ABCD1, ENPP1, TNFAIP6, KIF1B, CTSW, TIMP1, COPS2, SNAI3

Column: pcbi.1006951.s003.xlsx-S2_Table-Unnamed_174
Genes (15): IL6, CLOCK, SLFN5, C1orf122, SRGN, BTG1, CAPZB, REPS1, GADD45B, SRSF9, PMVK, CH25H, UQCC2, KCNJ2, LAMTOR5

Column: pcbi.1006951.s003.xlsx-S2_Table-Unnamed_175
Genes (15): IL1RN, SAMD4A, PLAGL2, SIDT2, HMGB1, ECE2, CHURC1, PRMT2IP, S100A10, S100P, GNGT2, BIRC3, WIPF1, EMG1, MCF2L2

Column: pcbi.1006951.s003.xlsx-S2_Table-Unnamed_176
Genes (15): CARMIL1, VCF1, SLC15A3, WDR1, MAP1LC3A, PDPR, APOL6, DCSTAMP, JUN, IRF1, SDC2, SLC43A2, SMARCC2, CXCL13, GGTLC2

Column: pcbi.1006951.s003.xlsx-S2_Table-Unnamed_177
Genes (15): TFAP2A, PPP2R1A, CREBRF, DHRS3, GCH1, SMARCE1, UBXN6, CAPNS1, HDAC3, HELZ2, RNASE1, RNF144B, CTSA, VCAN, TESK2

Column: pcbi.1006951.s003.xlsx-S2_Table-Unnamed_178
Genes (15): MORC1, SFXN3, H2BC5, TCIRG1, ZMYND15, CTRL, TSC22D1, LIMK2, MED1, FCGR2A, TPD52, GABARAPL2, AHR, PTGER4, PREB

Column: pcbi.1006951.s003.xlsx-S2_Table-Unnamed_179
Genes (13): SLC5A3, MAST3, DNASE2, CCT4, ACTC1, GTF2B, HMGB2, NCR2, SLC2A6, SP100, VSIG1, SF3B4, ORM2

Column: pcbi.1006951.s003.xlsx-S2_Table-Unnamed_180
Genes (14): CXCL6, BMP6, MAFF, AMPD2, DHX9, ABLIM3, C1QB, CXCL1, CCL4, TPGS2, CD177, RPL14, SP110, CX3CL1

Column: pcbi.1006951.s003.xlsx-S2_Table-Unnamed_181
Genes (14): AKR1D1, S100A10, CSF1, IFI44, CCR2, AP3D1, PPM1A, ILF3, PELI2, UBOX5, IL6, RPL7, NAMPT, HEY1

Column: pcbi.1006951.s003.xlsx-S2_Table-Unnamed_182
Genes (13): VAPB, TAF5, ISG15, ABHD17C, EXO1, ZDHHC9, HBA2, LAG3, MCM6, JADE1, TNNT2, OSM, TRIM21

Column: pcbi.1006951.s003.xlsx-S2_Table-Unnamed_183
Genes (13): CRISPLD2, MS4A3, CYBB, IL18BP, IL17RA, DPM1, ACAT1, KCNA2, ARMC8, PRKCH, VASP, IGK, ITGB1BP1

Column: pcbi.1006951.s003.xlsx-S2_Table-Unnamed_184
Genes (13): LMO4, OAZ1, STXBP2, YES1, POLR3F, FCGR3A, NUAK1, DNAJB6, UNC93B1, LAD1, TUBA1B, SIRPG, TTC39B

Column: pcbi.1006951.s003.xlsx-S2_Table-Unnamed_185
Genes (13): IKBKG, TMEM106A, CFD, DMTN, ARHGAP29, PGD, CST3, PSMC2, HBB, ECE1, IGFBP3, PDE4B, IGH

Column: pcbi.1006951.s003.xlsx-S2_Table-Unnamed_186
Genes (13): SEPHS1, FEZ1, EEF1B2, SLC16A10, PIP5K1C, PNPT1, UBB, NDP, TLR1, NME4, BEX4, DDAH1, HNRNPU

Column: pcbi.1006951.s003.xlsx-S2_Table-Unnamed_187
Genes (13): KARS1, MMP9, SSH1, ASCC2, SPATS2L, RFX8, CA13, GPNMB, MICAL2, TMEM184B, JUP, NAPA, TRRAP

Column: pcbi.1006951.s003.xlsx-S2_Table-Unnamed_188
Genes (13): ITGA4, CDC42BPA, ADIPOR1, MPP1, RPS27A, ANPEP, STAT4, CYBB, NCF4, TRIM25, S100P, ASNS, NOP56

Column: pcbi.1006951.s003.xlsx-S2_Table-Unnamed_189
Genes (13): GPR84, LASP1, TRADD, CDKN2A, IRF7, NDUFV2, SELENBP1, RPL10, PNPLA2, RNF114, FGR, EMP1, DAPP1

Column: pcbi.1006951.s003.xlsx-S2_Table-Unnamed_190
Genes (11): XPO6, ACKR3, VCAM1, DENND5A, NINJ2, UBE2C, KLF6, XCL1, APBB1IP, UNC93B1, PLAC8

Column: pcbi.1006951.s003.xlsx-S2_Table-Unnamed_191
Genes (13): FCGR1A, VAMP7, DFFB, MCUB, ARID4A, MB21D2, RCN1, AASS, CASP1, TNFAIP6, ENSA, ANKRD22, VNN2

Column: pcbi.1006951.s003.xlsx-S2_Table-Unnamed_192
Genes (13): PTPN6, ZYX, CCR2, NACA, BRD8, SLC9A1, CA2, PLPP2, SLC43A2, SMARCD3, SLC15A3, CBS, NTAN1

Column: pcbi.1006951.s003.xlsx-S2_Table-Unnamed_193
Genes (13): MGST2, USP25, ODC1, SLFN11, TBP, CXCL9, RFTN1, SRSF9, LST1, RUNX3, CD27, HNRNPH3, WASF3

Column: pcbi.1006951.s003.xlsx-S2_Table-Unnamed_194
Genes (13): SLC7A5, LMOD1, TSPAN5, HIBADH, CBFA2T2, SLC5A3, EBI3, MBD6, NAMPT, WIPF1, MYO5A, ERG28, MCM6

Column: pcbi.1006951.s003.xlsx-S2_Table-Unnamed_195
Genes (13): ACOD1, IFI30, STX6, CXCL1, ODAPH, TGFA, WDR1, EEF1D, RSPO1, TRPC4AP, SLC25A39, SLFN12, ZNF24

Column: pcbi.1006951.s003.xlsx-S2_Table-Unnamed_196
Genes (11): DLST, ZBTB16, SLC7A8, HEY1, EPSTI1, CYFIP1, CLEC5A, PPA1, TRIM9, AP1M1, E2F2

Column: pcbi.1006951.s003.xlsx-S2_Table-Unnamed_197
Genes (13): NUPR1, RIGI, ABHD17C, DLG5, FAM43A, TPT1, PLAUR, IRF8, BID, GGT5, MKNK2, TESK2, ADORA2A

Column: pcbi.1006951.s003.xlsx-S2_Table-Unnamed_198
Genes (12): CD101, TRIM58, GATA3, SLFN5, COPS2, MAST1, H2BC5, CLEC4D, XAF1, TENT5B, CRISPLD2, MYO1G

Column: pcbi.1006951.s003.xlsx-S2_Table-Unnamed_199
Genes (13): CD69, MUCL1, ACTB, SQOR, PDE4D, EEF1AKMT3, DCAF12, CIRSR, LAMTOR5, FCGR3B, PDLIM4, CD80, TRANK1

Column: pcbi.1006951.s003.xlsx-S2_Table-Unnamed_200
Genes (12): SOD2, ACTG1, NCOA4, GPR132, ATG16L2, JUND, DCK, SF3B4, CACNB4, CD86, ILF2, NUAK2

Column: pcbi.1006951.s003.xlsx-S2_Table-Unnamed_201
Genes (13): CKS2, NDE1, RELB, BMP6, SHISAL2A, SRRT, DNAJB6, MBNL3, KLK1, SOCS1, TYRP1, HMGB1, FZD5

Column: pcbi.1006951.s003.xlsx-S2_Table-Unnamed_202
Genes (13): MED1, SAP30, FAM20A, CRLF2, CA13, LAPTM5, ACP5, CRYBG3, MS4A4A, UBOX5, CEACAM8, PITPNA, PMAIP1

Column: pcbi.1006951.s003.xlsx-S2_Table-Unnamed_203
Genes (13): GTF2B, RAB2B, RUNX3, TLR2, VGLL3, GGCT, IL1RN, EXO1, SH2B2, CPT2, H2BC12, ATM, GCH1

Column: pcbi.1006951.s003.xlsx-S2_Table-Unnamed_204
Genes (13): ING2, DHX9, FCGR3A, TIFAB, CTSL, ABI2, MRPL15, ATF3, TMPO, MDM2, AHCYL1, GSPT1, SMPDL3A

Column: pcbi.1006951.s003.xlsx-S2_Table-Unnamed_205
Genes (13): OAS3, TLR1, CSNK1E, CD37, ACVR2B, ILF3, PTPRF, NINJ1, REL, OLFM4, PGAM1, TM4SF1, APOBEC1

Column: pcbi.1006951.s003.xlsx-S2_Table-Unnamed_206
Genes (13): CISD1, PURA, RAP1GAP, NAPA, SAMHD1, CTCF, SLC25A28, PARP14, PDHA2, ACKR3, ADA, ST3GAL1, DUSP5

Column: pcbi.1006951.s003.xlsx-S2_Table-Unnamed_207
Genes (13): PLCB2, MYO1F, TAF5, YBX1, MNAT1, SLC38A5, SNCA, RFTN1, FADS3, PYHIN1, TPM4, STX12, SMAP2

Column: pcbi.1006951.s003.xlsx-S2_Table-Unnamed_208
Genes (13): NCOR2, GPSM3, CCN2, MPP1, EPB42, CFHR1, POLA1, MYO1B, DPM1, CXCR4, GCH1, AFTPH, LRP3

Column: pcbi.1006951.s003.xlsx-S2_Table-Unnamed_209
Genes (13): ADRA2A, MAML3, CDKN2A, MKRN1, TYMP, CTNNAL1, MISP, RWDD4, PRDM8, POLR3F, PPP1R14D, MICAL1, DDX18

Column: pcbi.1006951.s003.xlsx-S2_Table-Unnamed_210
Genes (13): RGS18, PSMC2, TNFRSF4, EBI3, ADGRE3, UBE2C, ASB13, RRAGD, ZNF483, KLHL42, KLF4, RAD17, SOX5

Column: pcbi.1006951.s003.xlsx-S2_Table-Unnamed_211
Genes (12): STX8, ENSA, TLR7, STK17B, GTF2H4, VEGFA, TRIM5, CAMK1, NBEAL2, RAMP3, GYPE, SMAD3

Column: pcbi.1006951.s003.xlsx-S2_Table-Unnamed_212
Genes (12): GBP5, STING1, PIGR, S100A9, LYPD8, ELANE, RIPK2, SMARCD3, XDH, ELF1, REV3L, SEPHS1

Column: pcbi.1006951.s003.xlsx-S2_Table-Unnamed_213
Genes (13): EBF1, SLFN11, SLC4A1, SLAMF7, GAPDH, NPHP4, TGFA, LAMP2, TRRAP, NFKBIE, CXCL9, CCNT2, HBEGF

Column: pcbi.1006951.s003.xlsx-S2_Table-Unnamed_214
Genes (13): NDUFV2, CTSA, NKRF, ADORA2A, ITIH5, CCL11, GLRX5, ARHGAP8, NDUFAB1, SEMA4D, APBB2, GLA, CYB561A3

Column: pcbi.1006951.s003.xlsx-S2_Table-Unnamed_215
Genes (12): PGS1, MAP3K7CL, IRAK3, BANF1, MCM6, MDM4, PLEK, HSD11B1, CSF1, KLF6, PITHD1, XBP1

Column: pcbi.1006951.s003.xlsx-S2_Table-Unnamed_216
Genes (13): LAMC1, ACADVL, RRM2, HBP1, VWCE, STX6, CASP1, PAG1, COX7B, PRF1, ZSWIM4, AXIN2, ARID4A

Column: pcbi.1006951.s003.xlsx-S2_Table-Unnamed_217
Genes (12): IFNGR2, CFP, CYTL1, BRD8, TXNRD1, ZC3HAV1, BNIP3L, IL36G, CCND2, AFTPH, CYP3A5, IRF2BPL

Column: pcbi.1006951.s003.xlsx-S2_Table-Unnamed_218
Genes (13): AHSP, BID, HNRNPH3, ABCA6, LAPTM4B, DCP2, LAMP3, GCH1, PPIA, RBM23, PLA1A, THOC1, CP

Column: pcbi.1006951.s003.xlsx-S2_Table-Unnamed_219
Genes (12): DLGAP5, PRDM2, CBFA2T2, CD101, BRIP1, ANKDD1A, TMEM17, PITPNC1, CYBB, MT1E, STRADB, CD52

Column: pcbi.1006951.s003.xlsx-S2_Table-Unnamed_220
Genes (12): CD80, CD86, AKAP8, ZHX2, RAB9A, MPI, GYPA, LYL1, RNF167, CEMIP, HBD, TNFRSF1B

Column: pcbi.1006951.s003.xlsx-S2_Table-Unnamed_221
Genes (11): ALAS2, EEF1D, VPS9D1, CD86, NINJ1, SFXN2, RHAG, PFKFB3, TCOF1, MRPL18, SOCS1

Column: pcbi.1006951.s003.xlsx-S2_Table-Unnamed_222
Genes (11): MED22, AK4, ZFP36L1, SLAMF8, CCL8, TYR, DLST, ARF3, N4BP1, UBTF, TSPO

Column: pcbi.1006951.s003.xlsx-S2_Table-Unnamed_223
Genes (12): MXD1, CENPB, CDC42EP3, ERCC5, DLG5, TXN, TYRP1, SBNO2, HAVCR2, KCNMA1, LGALS3BP, CAMP

Column: pcbi.1006951.s003.xlsx-S2_Table-Unnamed_224
Genes (12): ITGB5, TSHZ3, GLIPR2, GNA12, OSMR, PITPNA, TENT5C, RNASE2, GATA3, PGS1, PRKD2, NOP56

Column: pcbi.1006951.s003.xlsx-S2_Table-Unnamed_225
Genes (12): ROPN1L, F2RL1, HMGA1, SMAP2, CCL4, KLK1, LAT2, CIRSR, CD38, APOBEC1, DEFA4, RBBP5

Column: pcbi.1006951.s003.xlsx-S2_Table-Unnamed_226
Genes (12): PARP10, FPR2, ILF2, GPBAR1, SIAE, DEFA1B, CA4, IRS2, PHB1, LILRB3, ETNK1, ST14

Column: pcbi.1006951.s003.xlsx-S2_Table-Unnamed_227
Genes (11): CD1E, GP1BA, SDF2L1, MYO1B, IGSF6, IL1RN, DTX2, OAS2, SRRT, NPC1, EEF1E1

Column: pcbi.1006951.s003.xlsx-S2_Table-Unnamed_228
Genes (11): TIFA, NAMPT, PMAIP1, LILRB2, YIF1B, CNDP2, ABI2, CDC42EP2, EWSR1, NUAK2, LPCAT4

Column: pcbi.1006951.s003.xlsx-S2_Table-Unnamed_229
Genes (11): CD276, TMEM132A, RORA, TRIM37, REPS2, FNBP4, RIOX2, ACVR2B, CD180, GRIPAP1, EPSTI1

Column: pcbi.1006951.s003.xlsx-S2_Table-Unnamed_230
Genes (10): ID2, ALG8, ADGRE2, SPI1, PDHA2, NT5E, ATM, EPB41L3, ANXA3, ARID5A

Column: pcbi.1006951.s003.xlsx-S2_Table-Unnamed_231
Genes (10): TPD52L2, SPHK1, TPM4, TCF4, VCAN, TNFRSF4, PPA1, TMPO, BEX3, ARL3

Column: pcbi.1006951.s003.xlsx-S2_Table-Unnamed_232
Genes (10): SIRPA, MATK, REL, PLP2, XDH, MS4A4A, GBP5, TANC2, GPSM3, TGFBI

Column: pcbi.1006951.s003.xlsx-S2_Table-Unnamed_233
Genes (10): TNFAIP3, ADRA2A, HBEGF, USP30, PURA, ZYX, TCF12, PLAUR, SLFN11, HP

Column: pcbi.1006951.s003.xlsx-S2_Table-Unnamed_234
Genes (10): RPS15A, ITGA3, CD74, CABP1, ZSWIM4, CNR1, VEGFA, TRIM25, CD163, CDKN1B

Column: pcbi.1006951.s003.xlsx-S2_Table-Unnamed_235
Genes (9): HPX, IL36G, ZMIZ2, NFKBIE, DPEP1, CCNE1, PTPRF, CHST15, THOC3

Column: pcbi.1006951.s003.xlsx-S2_Table-Unnamed_236
Genes (10): POLA1, LST1, CHMP1A, ITGAV, B3GALNT2, C1QTNF1, CTDSPL, KRR1, RRAGD, MS4A4A

Column: pcbi.1006951.s003.xlsx-S2_Table-Unnamed_237
Genes (10): MAP3K3, LAMP3, C2, OSBPL1A, DDX18, STEAP3, TASL, RAMP3, DDX5, ERVFRD-1

Column: pcbi.1006951.s003.xlsx-S2_Table-Unnamed_238
Genes (10): AQP1, PSMA3, LGALS9, ZHX2, MPZL1, RAD17, SLFN12, CA13, GIMAP1, LAMP2

Column: pcbi.1006951.s003.xlsx-S2_Table-Unnamed_239
Genes (9): BOP1, ARRDC3, SET, GTF2H4, PARP11, CTSA, PHC2, CD82, XAF1

Column: pcbi.1006951.s003.xlsx-S2_Table-Unnamed_240
Genes (9): NSUN7, CLEC4A, IRAK3, AFG3L2, PGS1, GLIPR2, ELF1, NUP88, MARCKSL1

Column: pcbi.1006951.s003.xlsx-S2_Table-Unnamed_241
Genes (8): DUSP10, TNPO1, CCNT2, MXD1, BID, VCAM1, IFNGR2, S100A2

Column: pcbi.1006951.s003.xlsx-S2_Table-Unnamed_242
Genes (9): VCAN, TPM1, GLIS3, NKRF, CP, GLIPR2, DHX32, SLC9D1, HSPD1

Column: pcbi.1006951.s003.xlsx-S2_Table-Unnamed_243
Genes (9): ITGB1, PTPN6, DLGAP5, SOD2, ENC1, PILRA, TNFRSF10B, MAP3K12, LRRC4

Column: pcbi.1006951.s003.xlsx-S2_Table-Unnamed_244
Genes (9): DTX2, TCEAL3, GYPA, CXCR2, ISCU, RAN, MDM4, NFKBIE, SECTM1

Column: pcbi.1006951.s003.xlsx-S2_Table-Unnamed_245
Genes (8): ARF1, NFKBIE, AMFR, RHAG, WTAP, HBP1, IRF1, GEM

Column: pcbi.1006951.s003.xlsx-S2_Table-Unnamed_246
Genes (8): RND1, ARFRP1, CCND2, KCNA3, ARF3, C3AR1, GPI, C9orf72

Column: pcbi.1006951.s003.xlsx-S2_Table-Unnamed_247
Genes (8): PLSCR3, TLE5, CENPB, MILR1, LILRB2, PTX3, THOC1, TGFBI

Column: pcbi.1006951.s003.xlsx-S2_Table-Unnamed_248
Genes (8): PRDM2, CD69, RNASE2, ARSI, PTMA, HOPX, PLXNC1, CD36

Column: pcbi.1006951.s003.xlsx-S2_Table-Unnamed_249
Genes (8): ADPRH, APOBEC1, IFI27, AKAP8, CAMK2G, CD93, AFTPH, TGIF1

Column: pcbi.1006951.s003.xlsx-S2_Table-Unnamed_250
Genes (8): CXCL8, IL7R, RBFOX2, NXF1, PLD4, NPC2, TCOF1, PRKCD

Column: pcbi.1006951.s003.xlsx-S2_Table-Unnamed_251
Genes (8): CA4, UBTF, PPA1, MED6, VCAN, ANKRD28, ADGRG2, CXCR1

Column: pcbi.1006951.s003.xlsx-S2_Table-Unnamed_252
Genes (8): ORM2, DHX58, GP1BA, ERCC5, KL, MMP9, GLIPR2, SS18L1

Column: pcbi.1006951.s003.xlsx-S2_Table-Unnamed_253
Genes (8): UPP1, TIMP1, NOP56, CDC42EP2, NDRG1, BTN2A1, DNASE1L3, E2F5

Column: pcbi.1006951.s003.xlsx-S2_Table-Unnamed_254
Genes (8): FCAR, REPS2, RBBP5, SRSF7, EXT1, ABTB2, CXCL2, PLEK

Column: pcbi.1006951.s003.xlsx-S2_Table-Unnamed_255
Genes (8): CXCL1, C3AR1, HIRIP3, PHB1, ANXA3, MS4A6A, PHF11, PLAUR

Column: pcbi.1006951.s003.xlsx-S2_Table-Unnamed_256
Genes (7): MAP4K4, CHN1, VCAN, SLC2A6, TPD52L2, EEF1E1, DDX19A

Column: pcbi.1006951.s003.xlsx-S2_Table-Unnamed_257
Genes (8): TLR2, PPP2R1B, PLP2, CD63, C1QTNF1, CA13, EWSR1, RANBP9

Column: pcbi.1006951.s003.xlsx-S2_Table-Unnamed_258
Genes (8): HP, WDR59, EPS8, FRAS1, TRIM37, SMARCA5, MPZL1, GCH1

Column: pcbi.1006951.s003.xlsx-S2_Table-Unnamed_259
Genes (8): DNAJB2, CD163, TAF1A, PAPSS2, ID2, CD9, RNF19A, FASLG

Column: pcbi.1006951.s003.xlsx-S2_Table-Unnamed_260
Genes (8): VCAM1, RAE1, LCN2, DPEP1, CD82, TCF4, CORO2A, MXD1

Column: pcbi.1006951.s003.xlsx-S2_Table-Unnamed_261
Genes (8): SPIC, CHMP1A, COL1A1, IRF2BP2, CACNB3, HSPBAP1, MATK, RPS7

Column: pcbi.1006951.s003.xlsx-S2_Table-Unnamed_262
Genes (8): C2, ID3, FASLG, OSTF1, CD38, B2M, HMGN1, IVNS1ABP

Column: pcbi.1006951.s003.xlsx-S2_Table-Unnamed_263
Genes (8): AQP1, FAP, CXCL13, ID1, CLEC4A, MKNK2, SAA1, HNRNPK

Column: pcbi.1006951.s003.xlsx-S2_Table-Unnamed_264
Genes (8): GLIS3, PHC2, RAD52, SLFN5, P2RY13, TLN1, PRSS23, ENPP2

Column: pcbi.1006951.s003.xlsx-S2_Table-Unnamed_265
Genes (7): ENO1, ISCU, AFG3L2, GPR35, SRSF3, RPS15A, PCGF5

Column: pcbi.1006951.s003.xlsx-S2_Table-Unnamed_266
Genes (7): FPR1, MKNK2, IL12B, VCAM1, PAPSS2, S100A2, ZMIZ2

Column: pcbi.1006951.s003.xlsx-S2_Table-Unnamed_267
Genes (6): EPSTI1, UBE2E3, CD48, NOLC1, KRR1, TPM1

Column: pcbi.1006951.s003.xlsx-S2_Table-Unnamed_268
Genes (6): CGAS, ITGB1, DDX5, TOP2A, RPS6KA5, DDX4

Column: pcbi.1006951.s003.xlsx-S2_Table-Unnamed_269
Genes (6): MAP4K4, PSMA3, IRF2, ADAMTS4, AIMP1, GZMB

Column: pcbi.1006951.s003.xlsx-S2_Table-Unnamed_270
Genes (6): CXCL3, HOMER1, PTPN2, GZMA, GATA2, SPIC

Column: pcbi.1006951.s003.xlsx-S2_Table-Unnamed_271
Genes (6): MXD4, IFNG, CA13, SET, CXCR2, AKAP8L

Column: pcbi.1006951.s003.xlsx-S2_Table-Unnamed_272
Genes (6): AMFR, MAPK7, STAT4, IL2RB, NUP88, FCGR1A

Column: pcbi.1006951.s003.xlsx-S2_Table-Unnamed_273
Genes (6): SFRP1, GPI, THRB, GZMB, TNPO1, HSF2

Column: pcbi.1006951.s003.xlsx-S2_Table-Unnamed_274
Genes (6): VCAN, HSPD1, COL4A4, CD68, CRMP1, CEBPG

Column: pcbi.1006951.s003.xlsx-S2_Table-Unnamed_275
Genes (6): MAP3K12, CTSL, CLEC4A, TGFBI, POU3F1, MATR3

Column: pcbi.1006951.s003.xlsx-S2_Table-Unnamed_276
Genes (5): RAN, SPRY2, CA13, PARP11, CD36

Column: pcbi.1006951.s003.xlsx-S2_Table-Unnamed_277
Genes (5): BCL6, ARF1, TFPI2, CTSW, CD93

Column: pcbi.1006951.s003.xlsx-S2_Table-Unnamed_278
Genes (5): CXCL8, TNFAIP3, ANXA1, RXRA, SERPINA3

Column: pcbi.1006951.s003.xlsx-S2_Table-Unnamed_279
Genes (5): VNN1, BMP7, ABCB1, TLE5, CXCR1

Column: pcbi.1006951.s003.xlsx-S2_Table-Unnamed_280
Genes (5): PTMA, PML, MMP9, PLSCR1, PILRB

Column: pcbi.1006951.s003.xlsx-S2_Table-Unnamed_281
Genes (5): IAPP, TIMP1, CAMK2G, CD80, CUX1

Column: pcbi.1006951.s003.xlsx-S2_Table-Unnamed_282
Genes (5): NCOR2, UBD, CD40, CXCL2, MCF2

Column: pcbi.1006951.s003.xlsx-S2_Table-Unnamed_283
Genes (5): ACOD1, ARNT, AIMP2, NXF1, KLRB1

Column: pcbi.1006951.s003.xlsx-S2_Table-Unnamed_284
Genes (5): SERPINB3, TIFAB, HAPLN1, MED6, ADAMTS6

Column: pcbi.1006951.s003.xlsx-S2_Table-Unnamed_285
Genes (5): SS18L1, IAPP, CXCL1, GPR65, MBD2

Column: pcbi.1006951.s003.xlsx-S2_Table-Unnamed_286
Genes (5): ACVR1, IAPP, LCP2, CCL2, E2F5

Column: pcbi.1006951.s003.xlsx-S2_Table-Unnamed_287
Genes (5): RTN4RL2, PHLDA1, SRSF7, FCGR2A, VCAN

Column: pcbi.1006951.s003.xlsx-S2_Table-Unnamed_288
Genes (5): BCL3, HIRIP3, DCK, RGS1, CD63

Column: pcbi.1006951.s003.xlsx-S2_Table-Unnamed_289
Genes (5): EPS8, TNFAIP2, SLPI, VNN1, TLE2

Column: pcbi.1006951.s003.xlsx-S2_Table-Unnamed_290
Genes (5): CD9, EPSTI1, ANXA11, RGS1, PPP2R1B

Column: pcbi.1006951.s003.xlsx-S2_Table-Unnamed_291
Genes (5): LCN2, COXFA4L3, SMARCA5, S100A8, BCL3

Column: pcbi.1006951.s003.xlsx-S2_Table-Unnamed_292
Genes (5): ADGRE3, CSRNP1, FHL2, COL1A1, TAF1A

Column: pcbi.1006951.s003.xlsx-S2_Table-Unnamed_293
Genes (5): LILRB2, RAE1, PPP4R1, SAA1, SLFN12

Column: pcbi.1006951.s003.xlsx-S2_Table-Unnamed_294
Genes (5): TLN1, KLHL35, ADAMTS4, CCR9, RPS7

Column: pcbi.1006951.s003.xlsx-S2_Table-Unnamed_295
Genes (5): MT1H, RNF11, HMGN1, ENO1, ADGRG5

Column: pcbi.1006951.s003.xlsx-S2_Table-Unnamed_296
Genes (5): ATF2, TM9SF2, FOSL1, FPR1, KLRK1

Column: pcbi.1006951.s003.xlsx-S2_Table-Unnamed_297
Genes (5): RNF40, VNN1, CD300A, HNRNPK, UBE2E3

Column: pcbi.1006951.s003.xlsx-S2_Table-Unnamed_298
Genes (5): SAA1, MAPKAPK5, MSR1, IRF2, CREG1

Column: pcbi.1006951.s003.xlsx-S2_Table-Unnamed_299
Genes (5): HMGA1, RAD52, MS4A4A, IL12B, GATA2

Column: pcbi.1006951.s003.xlsx-S2_Table-Unnamed_301
Genes (5): MAPK7, NTS, CHD1, CDC45, VAV1

Column: pcbi.1006951.s003.xlsx-S2_Table-Unnamed_302
Genes (5): SRSF3, THRB, MTA1, CCL22, FCGR2A

Column: pcbi.1006951.s003.xlsx-S2_Table-Unnamed_303
Genes (5): DCLK1, CRMP1, MKNK2, POU3F1, PYHIN1

Column: pcbi.1006951.s003.xlsx-S2_Table-Unnamed_304
Genes (5): CTSL, CD33, CAT, NOLC1, IL1RN

Column: pcbi.1006951.s003.xlsx-S2_Table-Unnamed_305
Genes (5): SPRY2, TNF, B2M, MSC, RPS6KA5

Column: pcbi.1006951.s003.xlsx-S2_Table-Unnamed_306
Genes (5): CP, GZMA, BCL6, AIMP1, LILRA3

Column: pcbi.1006951.s003.xlsx-S2_Table-Unnamed_307
Genes (5): SOCS3, RBPMS, MS4A7, HOMER1, RXRA

Column: pcbi.1006951.s003.xlsx-S2_Table-Unnamed_308
Genes (5): BMP7, RAD54B, ZDHHC3, CCR9, MXD4

Column: pcbi.1006951.s003.xlsx-S2_Table-Unnamed_309
Genes (5): CCR2, PRUNE2, NKG7, STAT4, PLSCR1

Column: pcbi.1006951.s003.xlsx-S2_Table-Unnamed_310
Genes (5): CUX1, HSF2, IL12B, MVK, TIMD4

Column: pcbi.1006951.s003.xlsx-S2_Table-Unnamed_311
Genes (5): NCOR2, CEBPG, TIMP1, CCR2, CALM1

Column: pcbi.1006951.s003.xlsx-S2_Table-Unnamed_312
Genes (5): TRIP6, MATR3, KCNMB1, XCL2, CXCL13
